Paper: PMC4030878
Source: Rummagene, which extracts columns of genes from supplementary tables. Genes are given as human symbols even where the study used another organism, and not in the table's order.

Column: biomolecules-03-00180.pdf-3-Unnamed_0
Genes (5): CLK3 EFNA2 LCK MAP3K11 PTK6

Column: biomolecules-03-00180.pdf-4-Target
Genes (6): ABL1 EFNA1 EFNA4 MST1R PTK6 RET
